Source: Rummagene, which extracts columns of genes from supplementary tables. Genes are given as human symbols even where the study used another organism, and not in the table's order.

Genes (6): RYR3, KMT5A, TGFBR1, BMPR1B, KRAS, IQGAP1
Column: ott-13-12281.nxml--Gene
Caption: populations. A description of the miR binding site SNPs under investigation is provided in **Table 2**  Description of the SNPs Under InvestigationBMPR1BTGFBR1IQGAP1KRASSETD8RYR3

Paper: PMC7727273
